Paper: PMC10671243
Gene lists read by software from the paper's tables and supplementary files (Rummagene). Names were converted to human gene symbols, whatever the organism studied; row order is not kept.

Column: v319.xml-Table_2-G_E
Genes (19): ADAM21, CARS1, CCT6B, CLTRN, CREG1, CSMD1, FYRD1, GNL3L, IFITM1, MDP1, NXT2, PTGR2, RPS6KA3, SNX14, TBC1D19, TMC2, TSG101, VPS26A, ZNF25

Column: v319.xml-Table_3-G
Genes (8): INPP5K, LDAF1, NR2F1, PARD6G, PHIP, SLC40A1, SLC8A1, STAMBPL1
